Gene lists read by software from the paper's tables and supplementary files (Rummagene). Names were converted to human gene symbols, whatever the organism studied; row order is not kept.

Genes (5): FAP, MEN1, NF1, NF2, RB1
Column: main.nxml-Table_1-Name

Paper: PMC10846329
